Paper: PMC12592699
Source: Rummagene, which extracts columns of genes from supplementary tables. Genes are given as human symbols even where the study used another organism, and not in the table's order.

Column: 41598_2025_22803_MOESM2_ESM.xlsx-Table_S3-List_of_58_overlapping_genes
Genes (58): DONSON, PABPC1, HLA-B, DBI, KLF6, S100A11, SPTBN1, CITED2, TES, HES1, MARCKSL1, TSPYL2, CFL1, IFI27, KRT20, DSTN, E2F3, SPINT2, CLDN4, ATF3, KRT18, TPM4, ZNF706, TAGLN2, CAST, HLA-A, HLA-C, AMD1, CDKAL1, CEBPD, IER2, RALBP1, MYL6, SVIL, APOL1, ID4, CDKN2A, SOX4, TMSB10, CD2AP, KRT8, CD24, S100A10, TPM1, QKI, TPM3, NFIB, MDK, SPINK1, ISG15, NDRG1, ACTB, FTH1, RARRES1, PSMD8, FBLN1, ZFP36, JUN

Column: 41598_2025_22803_MOESM3_ESM.xlsx-Table_S4-Results_of_univariate_Cox_regression_and_PH_assumption_test
Genes (13): TPM1, QKI, SPINK1, APOL1, SVIL, CD2AP, ACTB, CAST, DSTN, HES1, SPTBN1, S100A10, JUN
